Paper: PMC7186229 (part 3 of 3)
Source: Rummagene, which extracts columns of genes from supplementary tables. Genes are given as human symbols even where the study used another organism, and not in the table's order.

Column: 41421_2020_157_MOESM2_ESM.xlsx-S11-B_vs_ASC_DEG-gene
Caption: the typical marker expressions and their unique distributions (Fig. 2b; Supplementary Fig. S4a, Table **S3**)  Supplementary Tables S3-S11
Genes (242): IFNAR2 GUK1 RPL13A RPN1 RPS12 SPCS2 SPCS3 SSR4 PSMB6 CHCHD2 HSP90B1 PTPRC RAB1A HLA-DMA SRSF9 UBXN4 GHITM ATP5MC1 RABAC1 GAS6 SSR1 TMED10 SRP19 IRF4 GPSM3 ERGIC2 PRDX5 CHID1 OST4 LMAN2 PPIB MLEC MANF UFM1 NDUFS5 CD72 UBE2J1 RPS20 IRF8 ARHGAP24 STT3A HSPA5 PDIA4 SDF4 HLA-DQA1 TXNDC15 CYCS SPATS2 ATF4 MARCHF1 NDUFA1 NUCB2 MZB1 DNAJC3 HM13 ZNF706 PSMD8 ATRAID CALR DNAJC1 HLA-DMB LAT2 RPL36AL NDUFB4 RRBP1 CISD2 SLAMF7 RPS4Y1 MS4A1 FNDC3B CD74 IDH2 COPZ1 BTG1 TMEM167A LY86 COX7B OSTC SUB1 CD320 GAPT ATP5ME EMC7 HLA-DPB1 PHPT1 MTDH SERP1 NME1 TXN SELENOK CD37 ATP6V0B RPL31 MORF4L2 TXNDC11 CD22 SWAP70 TMED2 ARF4 FCRLA NDUFB7 DNAJB9 GLRX IGLL5 EIF5 PRDM1 SEC63 CD40 TMEM147 SRPRB ALG5 TMBIM6 PDXK DERL1 LRRC59 SSR2 SRGN NDUFC2 NDUFB11 IFITM2 ATP5MK SEC11C CCDC167 MESD SLC35B1 REL KDELR2 AQP3 TMEM59 HERPUD1 LBH IER3IP1 SSR3 GMPPB TMSB4X CCNC DSTN TMED5 TNFRSF17 NDUFA11 CKAP4 TXNDC5 ERLEC1 UQCRQ DAD1 REXO2 BANK1 SRPRA NDUFS6 TMEM258 FKBP2 HLA-DRA ADM PDIA6 NDUFA13 TNFRSF13C EVL CANX SRM BCL11A RPN2 MYDGF COX6A1 XBP1 ZNF593 NDUFAB1 TLR10 ATP5PF COX7A2 SELENOS DNAJB11 MAN1A1 PLAC8 CD79B SYPL1 SEC13 CALU ELL2 LMAN1 SEC61B DYNLL1 CHPF TMEM208 GGH P4HB KRTCAP2 UAP1 CNPY2 PTPN6 PRDX2 SPCS1 PREB BLK SEC61A1 POLR2L SIL1 SDF2L1 COPE LTB TRAM1 ISOC2 DERL2 SAR1B POU2AF1 FCMR HLA-DPA1 HLA-DRB1 SEC14L1 CD38 PIM2 HVCN1 TRABD AURKAIP1 CYB561A3 ZFP36L1 NANS FKBP11 PRDX4 ARF1 JTB CRELD2 GSTP1 SPIB LAPTM5 KDELR1 HLA-DQB1 AUP1 DERL3 TMED9 SEC61G DDOST RPS27L TENT5C SLIRP HDLBP DEK MIF CD52 CD48 TIMM8B ITM2C TIMM17A
